Source: Rummagene, which extracts columns of genes from supplementary tables. Genes are given as human symbols even where the study used another organism, and not in the table's order.

Genes (13): CCL2 IL13 IL6 IL7 IL9 CXCL10 IL10 IL17A CCL5 IL5 IL15 CALCA IL2
Column: v1.xml-Table_3-Analyte

Paper: PMC4899816
